Paper: PMC5637931
Source: Rummagene, which extracts columns of genes from supplementary tables. Genes are given as human symbols even where the study used another organism, and not in the table's order.

Column: PRCA-11-na.nxml--Uniprot_ID
Caption: proteins, 79 proteins were significantly regulated after B–H multiple testing correction. A total of **1**  Statistically significant overlapping proteins at 5 months postexposure between iTRAQ and SIDLAp2m1ATP1A3ATP8CRYMCSFlot2FSCN1HOMER1Mdh1Myo5aSCAMP5
Genes (7): ATP1A3, CRYM, CS, FSCN1, HOMER1, MT-ATP8, SCAMP5
